Paper: PMC12816689
Source: Rummagene, which extracts columns of genes from supplementary tables. Genes are given as human symbols even where the study used another organism, and not in the table's order.

Column: 41698_2025_1233_MOESM1_ESM.pdf-5-Genes
Genes (18): TM2D2 CNOT7 INTS10 CHMP7 MAK16 ASH2L CCDC25 PTK2B GTF2E2 PLPBP BIN3 TNKS NSD3 LSM1 ELP3 PPP2R2A CCAR2 PPP2CB

Column: 41698_2025_1233_MOESM1_ESM.pdf-6-Unnamed_0
Genes (18): LSM1 PPP2R2A GTF2E2 ASH2L PPP2CB ELP3 ADAM9 CHMP7 DDHD2 LEPROTL1 PPP3CC CCDC25 TNKS BIN3 TACC1 IKBKB CNOT7 PTK2B
